Paper: PMC9859925
Gene lists read by software from the paper's tables and supplementary files (Rummagene). Names were converted to human gene symbols, whatever the organism studied; row order is not kept.

Column: 204_2022_3405_MOESM1_ESM.docx-1-Ensembl_Gene_ID
Caption: Supplementary file1 (DOCX 150 KB)
Genes (434): AAK1, ABI3BP, ACAD11, ACKR4, ACP3, ADGRD1, ADM2, AFAP1L2, AICDA, ALPK2, ALS2CL, AMN, AMZ1, ANK3, ANKRD22, ANLN, ANTXR2, ANXA4, APLF, APOL6, ARAP2, ARRDC3, ASF1B, ASNS, ASPHD2, ASPM, ATF3, ATRIP, AUNIP, AURKB, BATF3, BEST1, BEST3, BEX4, BIRC5, BLM, BNIP3, BPHL, BRICD5, BUB1B, C1orf216, C1orf53, CA5B, CABLES1, CABP1, CALD1, CAMKK1, CAPG, CAPN5, CCDC150, CCDC34, CCL22, CCL5, CCNA2, CCND3, CCPG1, CD52, CD79B, CDC14B, CDC25B, CDC25C, CDC45, CDCA3, CDCA5, CDCA8, CDK1, CEACAM21, CENPE, CENPM, CENPN, CENPW, CERKL, CFAP73, CHAC1, CHAC2, CHMP2B, CHST3, CIT, CKS1B, CNTLN, CNTN4, COL5A1, COL6A3, CORO6, CPLANE2, CPNE2, CPT1A, CR2, CXCR4, CYP1A1, CYP2R1, CYP4V2, CYP51A1, CYRIA, DBNDD1, DDIT3, DEPDC1B, DEPP1, DHFR, DIRAS1, DMGDH, DNA2, DPCD, DTWD2, DTX2, DTYMK, E2F2, E2F7, E2F8, EBI3, ECT2, EIF5AL1, ENO1, EOGT, ERCC6L, ESCO2, ESPL1, ESRP1, ETV5, EXO1, EYA4, FABP5, FABP6, FAM111B, FAM162A, FAM227B, FAM228B, FANCA, FAS, FBXO5, FCER2, FCGR2A, FICD, FIRRM, FMNL3, FMO1, FOXJ2, FOXM1, FOXN4, FUS, GAB2, GALNT3, GALNT6, GAN, GBE1, GDF15, GFPT1, GLA, GOLGA8A, GPR55, GSDME, GTSE1, H1-2, H1-3, H1-4, H2AC11, H2AC6, H2BC18, H2BC21, H2BC5, H4C8, HAUS8, HBEGF, HFM1, HILPDA, HJURP, HLA-DQA2, HMGB1, HMGB2, HNF4A, HPDL, HSPA6, HSPA8, ID3, IFNAR2-IL10RB, IFT70A, IGLL1, IGLL5, IL21R, IL32, IL6ST, IL7R, INCENP, INHBE, IRAK2, IRAK4, ITGAL, ITPR1, JAK2, JOSD2, KATNB1, KAZN, KBTBD11, KCNH2, KIF11, KIF14, KIF15, KIF18A, KIF18B, KIF20A, KIF20B, KIF21B, KIF22, KIF24, KIF2C, KIFC1, KLHDC7B, KLHL21, KLHL29, KPNA2, LACC1, LAMP3, LAMP5, LDHA, LEPR, LILRB2, LMO2, LOC102724159, LOC124903372, LOC124904411, LRP1, LRR1, LRRC25, LTK, LY9, LYRM9, MAD1L1, MAD2L1, MAFF, MCM10, MDK, MEI1, MERTK, MFAP4, MIPEP, MKI67, MNS1, MPEG1, MPZ, MRO, MVB12B, MXD3, MYBL1, MYC, MYCL, MYO1D, NCAPG, NCAPH, NDC80, NFAM1, NFIL3, NHSL1, NIBAN1, NLRP3, NME1, NOL3, NOL4, NOL9, NPIPB2, NRM, NTF3, NUDT1, OIP5, OPLAH, ORC1, OSCAR, OSR2, P2RX1, P2RX7, P2RY10, P4HA1, PAG1, PAPPA2, PBK, PCLO, PCNA, PDZD7, PGAM1, PIP5KL1, PITPNM2, PKD1, PKMYT1, PLCD3, PLEKHG4B, PLK4, PLXNA1, PNP, POC1A, POFUT4, POLQ, POLR1G, POLR3H, POP1, PPIL6, PPM1L, PPP1R15A, PRELID3A, PSAT1, PSPC1, PSRC1, PTAFR, PTPDC1, PTTG1, RAB27A, RAB3D, RAD51, RAD51AP1, RAD54L, RAG1, RAG2, RASGRP1, RASSF6, RCC1, RECQL4, RENBP, RFFL, RGS13, RGS3, RIMBP3, RPS6KL1, RRM2, RTKN2, RUBCNL, RUMY1, RUMY2, RUMY3, RUMY4, RXRA, RYR2, SAC3D1, SACK1D, SDC3, SEMA3F, SGK3, SGTB, SH3BGRL2, SH3BP2, SHCBP1, SKA3, SKIL, SLC16A4, SLC26A11, SLC2A1, SLC33A1, SLC35E3, SLC41A2, SLC6A6, SLC7A11, SLCO4A1, SLFN5, SNAI2, SNX22, SPA17, SPC24, SPC25, SPHK1, SPNS3, SPON2, SPRED1, SPX, SRGAP3, SSBP4, STAG3, STAT4, SUV39H1, SUV39H2, SYTL1, TAF5, TAS1R1, TCL1A, TCL1B, TEDC2, TFRC, THOP1, THRSP, TICRR, TIGIT, TK1, TK2, TMCC2, TMCC3, TMCO6, TMEM121B, TMEM154, TMEM177, TMPRSS3, TMTC1, TNC, TNFRSF9, TNFSF4, TOP2A, TPM2, TREML2, TRIB1, TRIB3, TRIM2, TRIP13, TROAP, TSC22D3, TSHR, TSPAN11, TTC21A, TTK, TUBA1B, TUBB, TUBB4B, TUFT1, UBE2C, UCP2, UHRF1, UNC79, VPREB1, VSIR, WDR54, WDR62, WIPI1, WNK3, XYLT1, ZBTB37, ZBTB38, ZBTB48, ZBTB8A, ZDHHC11, ZGRF1, ZNF18, ZNF25, ZNF331, ZNF460, ZNF487, ZNF530, ZNF583, ZNF624, ZNF674, ZNF717

Column: 204_2022_3405_MOESM1_ESM.docx-1-Gene_Symbol
Caption: Supplementary file1 (DOCX 150 KB)
Genes (436): AAK1, ABI3BP, ACAD11, ACKR4, ACP3, ADGRD1, ADM2, AFAP1L2, AICDA, ALPK2, ALS2CL, AMN, AMZ1, ANK3, ANKRD22, ANLN, ANTXR2, ANXA4, APLF, APOL6, ARAP2, ARRDC3, ASF1B, ASNS, ASPHD2, ASPM, ATF3, ATRIP, AUNIP, AURKB, BATF3, BEST1, BEST3, BEX4, BIRC5, BLM, BNIP3, BPHL, BRICD5, BUB1B, C1orf216, C1orf53, CA5B, CABLES1, CABP1, CALD1, CAMKK1, CAPG, CAPN5, CCDC150, CCDC34, CCL22, CCL5, CCNA2, CCND3, CCPG1, CD52, CD79B, CDC14B, CDC25B, CDC25C, CDC45, CDCA3, CDCA5, CDCA8, CDK1, CEACAM21, CENPE, CENPM, CENPN, CENPW, CERKL, CFAP73, CHAC1, CHAC2, CHMP2B, CHST3, CIT, CKS1B, CNTLN, CNTN4, COL5A1, COL6A3, CORO6, CPLANE2, CPNE2, CPT1A, CR2, CXCR4, CYP1A1, CYP2R1, CYP4V2, CYP51A1, CYRIA, DBNDD1, DDIT3, DEPDC1B, DEPP1, DHFR, DIRAS1, DMGDH, DNA2, DPCD, DTWD2, DTX2, DTYMK, E2F2, E2F7, E2F8, EBI3, ECT2, EIF5AL1, ENO1, EOGT, ERCC6L, ESCO2, ESPL1, ESRP1, ETV5, EXO1, EYA4, FABP5, FABP6, FAM111B, FAM162A, FAM227B, FAM228B, FANCA, FAS, FBXO5, FCER2, FCGR2A, FICD, FIRRM, FMNL3, FMO1, FOXJ2, FOXM1, FOXN4, FUS, GAB2, GALNT3, GALNT6, GAN, GBE1, GDF15, GFPT1, GLA, GOLGA8A, GPR55, GSDME, GTSE1, H1-2, H1-3, H1-4, H2AC11, H2AC6, H2BC18, H2BC21, H2BC5, H4C8, HAUS8, HBEGF, HFM1, HILPDA, HJURP, HLA-DQA2, HMGB1, HMGB2, HNF4A, HPDL, HSPA6, HSPA8, ID3, IFNAR2-IL10RB, IFT70A, IGLL1, IGLL5, IL21R, IL32, IL6ST, IL7R, INCENP, INHBE, IRAK2, IRAK4, ITGAL, ITPR1, JAK2, JOSD2, KATNB1, KAZN, KBTBD11, KCNH2, KIF11, KIF14, KIF15, KIF18A, KIF18B, KIF20A, KIF20B, KIF21B, KIF22, KIF24, KIF2C, KIFC1, KLHDC7B, KLHL21, KLHL29, KPNA2, LACC1, LAMP3, LAMP5, LDHA, LEPR, LILRB2, LMO2, LOC102724159, LOC124904411, LRP1, LRR1, LRRC25, LTK, LY9, LYRM9, MAD1L1, MAD2L1, MAFF, MCM10, MDK, MEI1, MERTK, MFAP4, MIPEP, MKI67, MNS1, MPEG1, MPZ, MRO, MT-CO2, MT-CO3, MT-CYB, MVB12B, MXD3, MYBL1, MYC, MYCL, MYO1D, NCAPG, NCAPH, NDC80, NFAM1, NFIL3, NHSL1, NIBAN1, NLRP3, NME1, NOL3, NOL4, NOL9, NPIPB2, NRM, NTF3, NUDT1, OIP5, OPLAH, ORC1, OSCAR, OSR2, P2RX1, P2RX7, P2RY10, P4HA1, PAG1, PAPPA2, PBK, PCLO, PCNA, PDZD7, PGAM1, PIP5KL1, PITPNM2, PKD1, PKMYT1, PLCD3, PLEKHG4B, PLK4, PLXNA1, PNP, POC1A, POFUT4, POLQ, POLR1G, POLR3H, POP1, PPIL6, PPM1L, PPP1R15A, PRELID3A, PSAT1, PSPC1, PSRC1, PTAFR, PTPDC1, PTTG1, RAB27A, RAB3D, RAD51, RAD51AP1, RAD54L, RAG1, RAG2, RASGRP1, RASSF6, RCC1, RECQL4, RENBP, RFFL, RGS13, RGS3, RIMBP3, RPS6KL1, RRM2, RTKN2, RUBCNL, RUMY1, RUMY2, RUMY3, RUMY4, RXRA, RYR2, SAC3D1, SACK1D, SDC3, SEMA3F, SGK3, SGTB, SH3BGRL2, SH3BP2, SHCBP1, SKA3, SKIL, SLC16A4, SLC26A11, SLC2A1, SLC33A1, SLC35E3, SLC41A2, SLC6A6, SLC7A11, SLCO4A1, SLFN5, SNAI2, SNX22, SPA17, SPC24, SPC25, SPHK1, SPNS3, SPON2, SPRED1, SPX, SRGAP3, SSBP4, STAG3, STAT4, SUV39H1, SUV39H2, SYTL1, TAF5, TAS1R1, TCL1A, TCL1B, TEDC2, TFRC, THOP1, THRSP, TICRR, TIGIT, TK1, TK2, TMCC2, TMCC3, TMCO6, TMEM121B, TMEM154, TMEM177, TMPRSS3, TMTC1, TNC, TNFRSF9, TNFSF4, TOP2A, TPM2, TREML2, TRIB1, TRIB3, TRIM2, TRIP13, TROAP, TSC22D3, TSHR, TSPAN11, TTC21A, TTK, TUBA1B, TUBB, TUBB4B, TUFT1, UBE2C, UCP2, UHRF1, UNC79, VPREB1, VSIR, WDR54, WDR62, WIPI1, WNK3, XYLT1, ZBTB37, ZBTB38, ZBTB48, ZBTB8A, ZDHHC11, ZGRF1, ZNF18, ZNF25, ZNF331, ZNF460, ZNF487, ZNF530, ZNF583, ZNF624, ZNF674, ZNF717

Column: 204_2022_Article_3405.nxml--Gene_symbol; 204_2022_Article_3405.nxml--Ensembl_gene_ID
Caption: Using a statistical cutoff of p < 0.01 (empirical Bayes moderated t-statistic) and a log**2**  The ten most significantly regulated genes in Namalwa cells upon PFOA treatmentENSG00000166349ENSG00000211459ENSG00000175097ENSG00000076641ENSG00000100721ENSG00000235513ENSG00000134548ENSG00000180573ENSG00000157514ENSG00000072274
Genes (8): H2AC6, PAG1, RAG1, RAG2, SPX, TCL1A, TFRC, TSC22D3

Column: 204_2022_3405_MOESM3_ESM.xlsx-Sheet1-Differentially_expressed_genes_in_the_Namalwa_cells_treated_with_PFOA_associated_with_that_canonical_pathway
Caption: Supplementary file3 (XLSX 24 KB)
Genes (21): AURKB, BIRC5, BUB1B, CDCA8, CDK1, CENPE, CENPN, CENPW, ESPL1, INCENP, KIF2C, MAD1L1, MAD2L1, MXD3, NDC80, PTTG1, SKA3, SPC24, SPC25, STAG3, TTK

Column: 204_2022_3405_MOESM3_ESM.xlsx-Sheet1-Unnamed_2
Caption: Supplementary file3 (XLSX 24 KB)
Genes (10): CDC25B, CDC25C, CDK1, ESPL1, FBXO5, KIF11, PKMYT1, PLK4, PPM1L, PTTG1

Column: 204_2022_3405_MOESM3_ESM.xlsx-Sheet1-Unnamed_4
Caption: Supplementary file3 (XLSX 24 KB)
Genes (6): CCNA2, CDK1, E2F2, E2F7, E2F8, MYC

Column: 204_2022_3405_MOESM3_ESM.xlsx-Sheet1-Unnamed_6
Caption: Supplementary file3 (XLSX 24 KB)
Genes (5): H1-2, H1-3, H1-4, HMGB2, NME1

Column: 204_2022_3405_MOESM3_ESM.xlsx-Sheet1-Unnamed_8
Caption: Supplementary file3 (XLSX 24 KB)
Genes (7): CDC25C, CDK1, E2F2, E2F7, E2F8, PCNA, PPM1L

Column: 204_2022_3405_MOESM3_ESM.xlsx-Sheet1-Unnamed_10
Caption: Supplementary file3 (XLSX 24 KB)
Genes (8): CCNA2, CCND3, CDK1, E2F2, E2F7, E2F8, PPM1L, SUV39H1

Column: 204_2022_3405_MOESM3_ESM.xlsx-Sheet1-Unnamed_14
Caption: Supplementary file3 (XLSX 24 KB)
Genes (6): CDC25B, CDC25C, CDK1, CKS1B, PKMYT1, TOP2A

Column: 204_2022_3405_MOESM3_ESM.xlsx-Sheet1-Unnamed_18
Caption: Supplementary file3 (XLSX 24 KB)
Genes (6): CDC45, CDK1, DNA2, ORC1, PCNA, TOP2A

Column: 204_2022_3405_MOESM3_ESM.xlsx-Sheet1-Unnamed_20
Caption: Supplementary file3 (XLSX 24 KB)
Genes (7): ATRIP, BLM, E2F2, E2F7, E2F8, FANCA, RAD51

Column: 204_2022_3405_MOESM3_ESM.xlsx-Sheet1-Unnamed_26
Caption: Supplementary file3 (XLSX 24 KB)
Genes (5): CD79B, HLA-DQA2, IL7R, RAG1, RAG2

Column: 204_2022_3405_MOESM3_ESM.xlsx-Sheet1-Unnamed_32
Caption: Supplementary file3 (XLSX 24 KB)
Genes (6): CCND3, E2F2, E2F7, E2F8, MYC, SUV39H1

Column: 204_2022_3405_MOESM3_ESM.xlsx-Sheet1-Unnamed_36
Caption: Supplementary file3 (XLSX 24 KB)
Genes (8): BIRC5, E2F2, E2F7, E2F8, HBEGF, JAK2, RAD51, SUV39H1

Column: 204_2022_3405_MOESM3_ESM.xlsx-Sheet1-Unnamed_42
Caption: Supplementary file3 (XLSX 24 KB)
Genes (5): CCND3, FUS, MYC, SNAI2, TNC

Column: 204_2022_3405_MOESM3_ESM.xlsx-Sheet1-Unnamed_46
Caption: Supplementary file3 (XLSX 24 KB)
Genes (7): CCND3, E2F2, E2F7, E2F8, GAB2, MYC, SUV39H1

Column: 204_2022_3405_MOESM3_ESM.xlsx-Sheet1-Unnamed_52
Caption: Supplementary file3 (XLSX 24 KB)
Genes (6): COL6A3, ENO1, RXRA, SLC2A1, THRSP, UCP2

Column: 204_2022_3405_MOESM3_ESM.xlsx-Sheet1-Unnamed_56
Caption: Supplementary file3 (XLSX 24 KB)
Genes (5): GSDME, HMGB1, NLRP3, NOL3, P2RX7
